Paper: PMC9622944
Gene lists read by software from the paper's tables and supplementary files (Rummagene). Names were converted to human gene symbols, whatever the organism studied; row order is not kept.

Column: Table1.XLSX-Sheet1-LCAT
Caption: Click here for additional data file
Genes (152): NEU3 PLEKHA8 RUFY1 MED24 MTMR2 JMJD7-PLA2G4B PIK3R2 CERS5 DGKZ PLA2G10 PPARG ALPI MED15 CERK PLA2G4B PRKD2 PIP4K2B PLA2G7 SBF1 LPCAT1 SMPD2 DGKH PLA2G1B PLIN2 SPTSSA LPL DGKD CERS1 GNPAT PLA2G4C HEXA DDHD1 CERS3 GBA1 PIK3R6 DGKQ SYNJ2 DGKI NRF1 SLC44A4 SGMS2 CYP4A11 NCOA6 ME1 VAC14 GLB1L PLA2G2C ACHE MED22 CHKA HEXB MTMR8 GPS2 ABHD4 ACOXL HAO2 CYP7A1 SIN3B GPD1L TIAM2 RXRB PLA2G4F GDPD3 PLPP3 ORMDL2 GLA ACP6 ARF1 MED25 MED20 UGT8 PI4KB PGS1 MED7 GM2A MTMR3 DEGS1 PITPNM1 PIK3R3 ALDH3B1 PTDSS2 PLPP1 PITPNM3 PLA2G4E SLC44A3 ABHD3 CPNE7 ARSG PIP5K1C TGS1 CEL PIK3C2B LPGAT1 B4GALNT1 MFSD2A INPPL1 LPCAT4 PIP5K1A SMPD3 GPD1 LPCAT2 SREBF2 NPAS2 ENPP2 AGPAT4 CTSA MBOAT7 AGPAT1 CSNK2B B3GALNT1 TIPE3 PAFAH1B3 CHKB SPHK1 MED12 NFYA GBA2 MED10 ABCD1 CSNK2A1 PRKD1 SMPD4 OCRL INPP5E BCHE PIP4K2C FADS1 MTMR7 TNFRSF21 GPAT2 TXNRD1 GPD2 MED27 ESYT3 INPP5F INPP5J B4GALT6 SMARCD3 PIP4P1 ALDH2 ACSL1 PLD6 NCOR2 NEU1 GDPD1 PLA2G6 GAL3ST1 LPIN3 CPNE1 CSNK1G2 AHRR SLC44A5
